Paper: PMC6901917
Gene lists read by software from the paper's tables and supplementary files (Rummagene). Names were converted to human gene symbols, whatever the organism studied; row order is not kept.

Column: Data_Sheet_3.xlsx-GlyGly_K_Sites-Gene_names
Caption: mass spectrometry analysis also allowed to identify 372 specific ubiquitination sites in 209 proteins (**Supplementary Dataset 3**)  Specific ubiquitination sites identified by mass spectrometry in RNF4-TULIP2 samples  Click here for additional data file
Genes (183): ACSL3 AGFG1 ALG13 ANXA2 ARID4B ASH1L ATP12A ATP4B ATP5PO BBIP1 BEND6 BRDT BRPF1 C10orf71 C1orf87 C9orf85 CA7 CAPN2 CAPZA3 CASP8 CATSPERG CBLL2 CCDC124 CCDC40 CCDC50 CDH26 CDK11A CETN2 CNTLN CORO2B CSGALNACT2 DDIT4 DDX18 DDX23 DEK DHX36 DTX3L DYNC1LI2 EIF4G3 EPB41L3 ERH EZHIP FAAP100 FAM111A FCGR3A FGF13 FKBP11 FOS GLIPR1L1 GNG4 GNL3L GOLGA2 GORAB GPATCH1 GRB7 GRK6 GSC H1-0 H1-1 H1-2 H1-4 HCFC1R1 HEATR9 HHIPL2 HNRNPF HNRNPM HSPA8 HSPA9 IFT81 ILK IQGAP1 IQSEC2 KATNAL1 KLHL6 KMT5A KRT73 LAMA3 LPIN3 MAFA MAST1 MNS1 MORF4L2 MPRIP MROH2A MYO18B NBEAL1 NCAPG2 NLRP10 NPM1 NSFL1C NSMCE2 NTAQ1 NUCLEOLIN OTUB1 PASK PCM1 PDE10A PFKP PHF3 PIAS1 PIAS3 PLBD1 PLCH1 POF1B PPP4R4 PRDM6 PREPL PRKAG2 PRKRIP1 PRPS1 PTMA RABGAP1 RAD18 RAD51AP2 RANGAP1 RBBP6 RBMX REST RFC1 RFWD3 RIF1 RNF216 RPL10 RPL27A RPL32 RPL7 RPS16 SAE1 SASH1 SET SETD2 SH3GL1 SLC26A2 SLC39A10 SLC5A1 SLCO4C1 SLFN14 SLFN5 SLTM SMPD1 SQSTM1 SRSF1 SSPN STAG3 STUB1 SUB1 SUMO1 SUMO2 SUMO3 TAF3 TCEAL8 TCEANC2 TDP2 TFDP2 TMT1B TNNI3K TOP1 TOPORS TRIM67 TRIP11 TRMT11 UBA1 UBA52 UBA6 UBE2I UBN2 UGGT2 USP13 USP3 USP5 VCP VIPAS39 VSTM1 WRN XPA ZC3H7B ZFP2 ZNF12 ZNF224 ZNF410 ZNF528 ZNF625 ZSCAN2

Column: Data_Sheet_2.xlsx-Supplementary_Dataset_2-Unnamed_2
Caption: comparisons. Comparison between the RNF4-TULIP2 and RNF4-TULIP2-ΔGG identified 409 RNF4-TULIP2 conjugated proteins (Figure 5, **Supplementary Dataset 2**)  Statistical analysis of RNF4-TULIP2 samples compared to RNF4-TULIP2-ΔGG samples  Click here for additional data file
Genes (1065): AAAS AAR2 AATF ABCB7 ABCD3 ABCF2 ABHD12 ABHD16A ABLIM1 ACSF3 ACSL3 ACTN1 ACTN4 ADAM10 ADAM17 ADAR ADPGK AFDN AFG3L2 AGPAT5 AGPS AHCTF1 ALCAM ALDH3A2 ALG1 ALG5 AMOT AMPD2 ANAPC1 ANKRD1 ANP32B ANP32E ANXA1 ANXA5 AP2A1 AP2A2 AP2B1 AP2S1 AP3S1 APMAP APOBEC3B APTX AQR ARF4 ARID1B ARID5B ARIH1 ARL1 ARL6IP5 ARL8B ASNS ASPH ATAD2 ATF6 ATL2 ATL3 ATN1 ATP1A1 ATP1B1 ATP1B3 ATP2A2 ATP5MK ATP6AP1 ATP6AP2 ATP6V1H ATXN2 ATXN2L ATXN3 AUP1 AUTS2 AXIN2 BABAM2 BAK1 BAX BAZ1B BCAM BCAP31 BCL2L1 BHLHE40 BLM BMP2K BMS1 BNIP1 BOP1 BRAT1 BRCC3 BRD4 BRIX1 BSG C1orf35 C5orf15 C6orf89 CA2 CACHD1 CAD CADM1 CADM4 CAMK2G CAND1 CANX CAT CAV1 CAVIN1 CBL CBLL1 CBX1 CBX3 CBX4 CBX5 CCDC50 CCDC77 CCNL1 CCNT1 CCNT2 CCT8 CD276 CD44 CD47 CD70 CD81 CD9 CDC20 CDC34 CDC50A CDH2 CDIPT CDK6 CDK9 CEBPZ CEMIP2 CENPI CENPL CETN2 CHD1 CHD2 CHD4 CHD8 CHERP CIP2A CKAP4 CKAP5 CLASP1 CLK1 CLK3 CLPTM1 CLPTM1L CLTC CNOT1 CNTNAP1 COMT COPA COPB1 COPZ1 COX4I1 CPSF3 CREB5 CS CSE1L CSNK1A1 CSNK2B CSPG4 CSRNP1 CTCF CTNNB1 CTNNBL1 CUEDC1 CUL2 CUL4A CUX1 CXADR CYB5B CYB5R3 CYBC1 CYC1 CYCS CYFIP1 CYFIP2 CYP20A1 CYP51A1 CYRIB DAD1 DAG1 DCAF1 DCAF13 DCBLD2 DCD DCLRE1A DDB1 DDB2 DDOST DDRGK1 DDX17 DDX18 DDX21 DDX27 DDX42 DDX43 DDX47 DDX5 DDX52 DDX54 DERL1 DHCR24 DHCR7 DHFR DHRS2 DHRS7 DHX15 DHX30 DHX9 DNAAF5 DNAJA1 DNAJB12 DNAJB2 DNAJB6 DNAJC10 DNAJC13 DNAJC7 DNAJC8 DPF2 DPY19L1 DRG1 DROSHA DSG2 DST DTX3L DUSP11 EBNA1BP2 EEF1G EEF2 EFNB1 EFTUD2 EIF2S1 EIF3A EIF3E EIF3L EIF4G1 ELAC2 ELMOD2 EMC3 EMC4 EMC8 EMD EMG1 ENC1 ENO1 EPHB2 EPHX1 ERAP1 ERC2 ERCC4 ERCC6 ERGIC1 ERGIC2 ERGIC3 ERLIN1 ESYT1 ESYT2 ETS1 EXOC4 EXOC8 EZHIP FADS1 FADS2 FAF1 FAF2 FAM111A FAM241A FAM241B FAM76B FANCI FAR1 FASN FASTKD2 FASTKD4 FASTKD5 FBL FBRS FBXO11 FDFT1 FDPS FEN1 FKBP9 FLNA FLNC FLOT1 FLOT2 FNDC3A FNDC3B FOXA2 FOXF2 FOXG1 FRMD6 FTSJ3 FUT8 G2E3 GADD45A GALNT2 GANAB GAPDH GBE1 GDPD1 GEMIN4 GEMIN5 GET4 GFPT1 GHITM GLE1 GLG1 GNAI2 GNAI3 GNAS GNL2 GNL3 GOLGA5 GOLGB1 GOLT1B GPAT4 GPATCH8 GPC6 GPI GPR180 GPX8 GRN GTF2A1 GTF2H4 GTF2I GTF3C3 GTF3C4 GTPBP4 GZF1 H1-0 H1-1 H1-10 H4C1 HACD3 HACL2 HAT1 HCFC1 HEATR1 HELZ HERPUD1 HIF1A HIP1R HK1 HLA-A HLA-B HLTF HM13 HMGB1 HMOX1 HMOX2 HNRNPA0 HNRNPA1 HNRNPA2B1 HNRNPD HNRNPF HNRNPK HNRNPL HNRNPM HNRNPR HNRNPU HOXA1 HSD17B11 HSD17B12 HSDL1 HSP90AA1 HSP90AB1 HSPA8 HSPB1 HUWE1 IARS1 IARS2 IER3IP1 IFI16 IGF1R IGF2BP2 IGSF8 IK ILF2 INTS1 INTS2 INTS3 INTS5 INTS8 IPO5 IPO7 IPO8 IPO9 IQSEC1 IQSEC2 ITGA2 ITGA3 ITGAV ITGB1 ITGB5 ITPRIP KCTD15 KDM4A KDM5B KHNYN KIF23 KIN KIRREL1 KPNA2 KPNB1 KTN1 LAMB2 LAMP1 LANCL1 LAS1L LBR LDHA LDHB LDLR LEMD2 LEMD3 LETM1 LMAN1 LMAN2 LMAN2L LMNA LOXL4 LPCAT1 LPCAT3 LPGAT1 LRCH1 LRPAP1 LRPPRC LRRC42 LRRC59 LSS M6PR MACROH2A1 MAD2L1 MAF MAFA MAGEA1 MAGEC1 MAGED1 MAGED2 MAGED4 MAGT1 MAK16 MBOAT7 MCAM MCAT MCM2 MCM3 MCM7 MCU MECP2 MED16 MED23 MED24 MEPCE METTL17 MFN1 MFN2 MGAT2 MGST3 MIA3 MIS18BP1 MLEC MMP14 MNT MOGS MORC3 MORF4L1 MORF4L2 MPDU1 MPZL1 MRC2 MRTO4 MSANTD4 MSH6 MT-CO2 MTCH1 MTCH2 MTDH MTPAP MTREX MTX1 MXRA8 MYBBP1A MYC MYH9 MYO1B MYO1C N4BP1 NAP1L1 NAT10 NCAM1 NCAPD2 NCAPG NCAPG2 NCBP1 NCEH1 NCKAP1 NCLN NCOA4 NCOR2 NCSTN NDC80 NDUFA9 NDUFB3 NDUFB5 NDUFB8 NEIL3 NFX1 NIFK NKD1 NKD2 NKTR NLK NNT NOAZFP NOC2L NOC3L NOC4L NOL11 NOL6 NOL9 NOM1 NONO NOP14 NOP16 NOP2 NOP56 NOP58 NOP9 NOTCH2 NPLOC4 NPM1 NR4A3 NSDHL NSMCE1 NSMCE2 NSMCE3 NSMCE4A NSUN5 NUCLEOLIN NUFIP2 NUP107 NUP155 NUP160 NUP188 NUP205 NUP210 NUP43 NUP85 NUP93 NUP98 NUS1 NXF1 OCLN OGDH OGT ONECUT2 ORC3 ORC5 ORMDL2 OSBPL8 OTUB1 OXA1L P4HA2 PA2G4 PAF1 PAFAH1B3 PAK1IP1 PAM PARP1 PARP9 PBXIP1 PCID2 PCNA PCYOX1 PDCD11 PDIA6 PDS5A PDS5B PELP1 PES1 PEX13 PEX3 PGRMC1 PGRMC2 PHB1 PHB2 PHLDA1 PIAS1 PIAS2 PIAS3 PIAS4 PIGK PIGS PKM PKMYT1 PKP2 PLD1 PLD3 PLEC PLGRKT PLK2 PLOD1 PLOD3 PLRG1 PLXNB2 PML PODXL POGZ POLD1 POLR2A POLR2B POR POU3F3 PPIA PPIL2 PPM1G PPP1CB PPP1CC PPP1R10 PPP2R5C PPP2R5E PPP4R3A PRAME PREB PRICKLE3 PRKAA1 PRKDC PROCR PRP4K PRPF38A PRPF38B PRPF40A PRPF8 PSMA2 PSMB3 PSMD1 PSMD13 PSMD2 PSMD3 PSMD4 PSMD6 PTBP1 PTDSS1 PTK7 PTOV1 PTPRF PTRH2 PTTG1 PVR PWP2 PXMP2 QSOX2 RAB10 RAB14 RAB18 RAB1A RAB27A RAB2A RAB31 RAB34 RAB35 RAB5C RAB6A RAB7A RAB8A RAB8B RABGEF1 RAC1 RAD18 RAD23B RAD51C RAN RANBP1 RANBP2 RANGAP1 RARS1 RB1 RBAK RBM15B RBM27 RBM28 RBM33 RBM34 RBM39 RBM7 RDH11 RECQL REEP5 REEP6 RELL1 RERE RETSAT RFC1 RFX1 RHOG RMND1 RMP64 RNF111 RNF114 RNF168 RNF169 RNF213 RNF216 RNF220 RNF4 RNMT RNPS1 RPF2 RPL10 RPL10A RPL13 RPL14 RPL15 RPL18 RPL23A RPL24 RPL27 RPL27A RPL3 RPL30 RPL4 RPL5 RPL6 RPL7 RPL7A RPL7L1 RPL8 RPN1 RPN2 RPS11 RPS13 RPS16 RPS17 RPS18 RPS2 RPS4X RPS7 RPS8 RPS9 RRP1 RRP12 RRP1B RRS1 RSBN1 RSL1D1 RTN4 RUSF1 SACM1L SAE1 SAFB2 SCARB1 SCARB2 SCCPDH SCD SCD5 SDAD1 SDF2 SDF2L1 SEC11A SEC22B SEC61B SEC61G SEC63 SEL1L SELENOT SENP1 SERPINH1 SETX SF1 SF3A2 SF3B1 SF3B4 SF3B6 SFPQ SGPL1 SHANK1 SIGMAR1 SIN3A SLC16A1 SLC25A1 SLC25A16 SLC25A3 SLC25A5 SLC25A6 SLC27A1 SLC27A4 SLC29A1 SLC2A1 SLC30A1 SLC30A7 SLC35E1 SLC39A10 SLC39A6 SLC39A7 SLC3A2 SLF2 SLFN5 SLX4 SLX4IP SMARCAD1 SMARCC2 SMC5 SMC6 SMPD4 SMU1 SNIP1 SNRNP200 SNW1 SOAT1 SOD2 SP100 SPART SPCS1 SPCS2 SPCS3 SPRTN SPTAN1 SPTBN1 SPTLC1 SPTLC2 SPTY2D1 SQLE SQSTM1 SRBD1 SREBF1 SRPRB SRRM2 SRRT SRSF1 SRSF2 SRSF3 SSR3 SSR4 SSRP1 STAG2 STAT1 STAT3 STIM1 STOM STRIP1 STT3A STT3B STX12 STX3 STX4 STX5 STX7 STX8 SUB1 SUMO1 SUMO2 SUMO3 SUN1 SUN2 SUPT16H SURF4 SYMPK SYNGAP1 TAF2 TAGLN2 TAP1 TAP2 TARDBP TBC1D20 TBCD TBL3 TCAF1 TDG TDP2 TECR TENM3 TENT4B TEX10 TEX264 TFIP11 TFRC THOC2 THRAP3 TIMM21 TM9SF3 TMBIM6 TMCO1 TMED1 TMED10 TMED9 TMEM106B TMEM109 TMEM167A TMEM205 TMEM209 TMEM214 TMEM33 TMEM43 TMEM65 TMEM97 TMPO TMX1 TMX2 TMX3 TMX4 TNKS TNPO1 TOP1 TOP2A TOP2B TOPORS TP53I11 TPI1 TRAF4 TRAFD1 TRAIP TRIM25 TRIM28 TRIM33 TRIM41 TRIP12 TSC22D1 TSEN34 TSN TSPO TUSC3 TWSG1 TXNDC12 TXNDC15 U2AF1 UBA1 UBA2 UBA6 UBAC2 UBE2C UBE2D3 UBE2I UBE2K UBE2L3 UBE2R2 UBE2S UBE2T UBE2Z UBE4A UBE4B UBTF UBXN1 UBXN7 UFD1 UGGT1 UHRF1 UIMC1 UQCC1 URB1 URB2 USE1 USO1 USP11 USP13 USP3 USP34 USP39 USP42 USP48 USP5 UTP11 UTP18 UTP20 UTP4 UTP6 VAC14 VAMP3 VAMP7 VAPA VAPB VAT1 VCP VDAC2 VGLL3 VIM VIRMA VKORC1L1 VPS35 VPS52 VRK2 VTI1B WASHC5 WBP2 WDR18 WDR3 WDR33 WDR36 WDR6 WFS1 WLS WRNIP1 XPC XPO1 XPO5 XRCC5 XRCC6 XRN2 YARS2 YIF1A YIF1B YIPF3 YIPF5 YTHDC1 YWHAE YWHAZ YY1 YY2 ZBTB1 ZBTB12 ZBTB20 ZBTB21 ZBTB33 ZBTB9 ZC3H11A ZCCHC10 ZFP69B ZFPL1 ZIC3 ZKSCAN1 ZMPSTE24 ZMYM2 ZNF107 ZNF12 ZNF143 ZNF146 ZNF195 ZNF227 ZNF24 ZNF260 ZNF280C ZNF281 ZNF316 ZNF35 ZNF384 ZNF426 ZNF445 ZNF451 ZNF460 ZNF480 ZNF484 ZNF532 ZNF564 ZNF572 ZNF574 ZNF598 ZNF608 ZNF609 ZNF623 ZNF627 ZNF644 ZNF696 ZNF697 ZNF7 ZNF768 ZNF780A ZNF79 ZNF791 ZNF813 ZNF827 ZNF850 ZNF92 ZW10

Column: Data_Sheet_1.xlsx-proteinGroups-Unnamed_2
Caption: the number of spectral counts for all these RNF4 direct ubiquitination targets (Figure 4E, **Supplementary Dataset 1**)  Values from the mass spectrometry analysis comparing RNF4-TULIP and RNF4-TULIP2  Click here for additional data file
Genes (2390): AAAS AAR2 AATF ABCA2 ABCB10 ABCB5 ABCB7 ABCB8 ABCD1 ABCD3 ABCD4 ABCF2 ABHD12 ABHD16A ABHD6 ABLIM1 ABRAXAS1 ACAD9 ACLY ACP2 ACSF3 ACSL3 ACTN1 ACTN4 ACTR2 ACTRT3 ACVR1 ACY1 ADAM10 ADAM17 ADAM9 ADAR ADISSP ADNP2 ADPGK AEN AFDN AFF3 AFG3L2 AGO2 AGPAT5 AGPS AGRN AGTRAP AHCTF1 AHNAK AJUBA ALCAM ALDH18A1 ALDH3A2 ALG1 ALG5 ALG9 ALKBH5 AMFR AMIGO2 AMOT AMOTL2 AMPD2 ANAPC1 ANAPC2 ANAPC4 ANK3 ANKRD1 ANO10 ANP32A ANP32B ANP32E ANTXR1 ANXA1 ANXA4 ANXA5 ANXA6 AP1M1 AP1S1 AP2A1 AP2A2 AP2B1 AP2M1 AP2S1 AP3D1 AP3M1 AP3S1 AP5Z1 APC APEX1 API5 APLP2 APMAP APOBEC3B APOBEC3F APTX AQR ARF4 ARF5 ARHGDIB ARHGEF18 ARHGEF39 ARHGEF4 ARHGEF40 ARHGEF5 ARID1A ARID1B ARID5A ARID5B ARIH1 ARK2N ARL1 ARL14EP ARL6IP1 ARL6IP5 ARL6IP6 ARL8A ARL8B ARLN ARMC10 ARMCX2 ARVCF ASB9 ASCC3 ASNS ASPH ASPHD2 ASXL2 ATAD2 ATF4 ATF6 ATF6B ATG9B ATL1 ATL2 ATL3 ATN1 ATP1A1 ATP1A3 ATP1B1 ATP1B3 ATP2A2 ATP5F1B ATP5MK ATP5PO ATP6AP1 ATP6AP2 ATP6V0C ATP6V0D1 ATP6V1A ATP6V1E2 ATP6V1H ATXN2 ATXN2L ATXN3 AUP1 AUTS2 AXIN1 AXIN2 AXL B4GALT1 B4GALT4 B4GALT5 B4GALT7 BABAM1 BABAM2 BAG2 BAK1 BARD1 BAX BAZ1B BBS7 BCAM BCAP29 BCAP31 BCAT1 BCL11B BCL2L1 BDH2 BEND7 BET1L BHLHE40 BHLHE41 BLM BMP2K BMS1 BNC2 BNIP1 BNIP2 BOP1 BRAP BRAT1 BRCC3 BRD4 BRI3BP BRIX1 BRPF1 BSG BST2 BUD23 BYSL BZW2 C10orf71 C11orf98 C1GALT1C1 C1orf35 C5orf15 C6orf120 C6orf163 C6orf47 C6orf89 CA12 CA2 CACHD1 CACTIN CACYBP CAD CADM1 CADM3 CADM4 CALML5 CALR CAMK2D CAMLG CAND1 CANX CAPN1 CAPN15 CAPN2 CARS2 CASK CAT CAV1 CAVIN1 CBL CBLL1 CBX1 CBX2 CBX3 CBX4 CBX5 CCAR2 CCDC40 CCDC47 CCDC50 CCDC77 CCDC85C CCN1 CCN2 CCNB1 CCNC CCND2 CCNG1 CCNK CCNL1 CCNQ CCNT1 CCNT2 CCNY CCNYL1 CCSER2 CCT3 CCT4 CCT5 CCT6B CCT7 CCT8 CD151 CD276 CD2BP2 CD44 CD46 CD47 CD58 CD59 CD63 CD70 CD81 CD9 CDC20 CDC23 CDC34 CDC42 CDC42SE2 CDC45 CDC50A CDC7 CDH2 CDIPT CDK12 CDK4 CDK6 CDK9 CDKN1A CDPF1 CEBPZ CECR2 CEMIP2 CENPB CENPC CENPI CENPL CENPQ CEP112 CEPT1 CERS2 CERS6 CETN2 CFAP36 CFDP1 CHAMP1 CHD1 CHD1L CHD2 CHD4 CHD7 CHD8 CHD9 CHERP CHTOP CIP2A CITED2 CKAP4 CKAP5 CKS1B CLASP1 CLCC1 CLDN12 CLDND1 CLGN CLIC1 CLK1 CLK3 CLK4 CLN6 CLPTM1 CLPTM1L CLTC CMTR1 CNEP1R1 CNIH4 CNOT1 CNOT11 CNTNAP1 COL28A1 COMMD4 COMT COPA COPB1 COPS3 COPZ1 COQ2 COX15 COX4I1 COX6A1 COXFA4 CPEB4 CPSF1 CPSF3 CPSF7 CREB5 CRELD1 CRNKL1 CRX CRYAB CS CSE1L CSGALNACT2 CSNK1A1 CSNK2A2 CSNK2B CSPG4 CSRNP1 CT83 CTCF CTNNA1 CTNNB1 CTNNBL1 CTNND1 CUEDC1 CUL2 CUL4A CUX1 CWC22 CWC25 CXADR CYB5A CYB5B CYB5R3 CYBC1 CYC1 CYCS CYFIP1 CYFIP2 CYLD CYP20A1 CYP51A1 CYRIB DAD1 DAG1 DAXX DCAF1 DCAF13 DCAF7 DCBLD2 DCD DCLRE1A DCLRE1B DCTN4 DCUN1D1 DDB1 DDB2 DDIT4 DDOST DDR2 DDRGK1 DDX1 DDX10 DDX17 DDX18 DDX21 DDX23 DDX27 DDX39B DDX42 DDX43 DDX47 DDX5 DDX50 DDX52 DDX54 DDX56 DEFB115 DEGS1 DEK DERL1 DERL2 DGKE DHCR24 DHCR7 DHFR DHRS2 DHRS7 DHX15 DHX30 DHX33 DHX36 DHX38 DHX40 DHX9 DKC1 DLGAP3 DNAAF5 DNAH17 DNAJA1 DNAJB1 DNAJB12 DNAJB14 DNAJB2 DNAJB5 DNAJB6 DNAJC1 DNAJC10 DNAJC13 DNAJC16 DNAJC7 DNAJC8 DNAJC9 DNMT1 DNTTIP2 DOCK7 DOLPP1 DPF2 DPM3 DPY19L1 DRG1 DRG2 DROSHA DSG1 DSG2 DSP DST DTX3 DTX3L DUSP1 DUSP11 DYM DYNC1H1 DYNC1LI2 DYNLL1 DYNLL2 DYRK1A DZIP3 EAPP EBNA1BP2 EBP ECD ECE1 ECT2 EDF1 EED EEF1A2 EEF1G EEF2 EFEMP1 EFNB1 EFTUD2 EIF1 EIF2AK1 EIF2B1 EIF2S1 EIF3A EIF3B EIF3D EIF3E EIF3H EIF3I EIF3L EIF4A3 EIF4G1 EIF4G2 EIF4G3 EIF4H ELAC2 ELMOD2 ELOA ELOVL1 ELOVL5 ELP3 EMC1 EMC3 EMC4 EMC8 EMD EME1 EMG1 ENC1 ENDOD1 ENO1 ENO3 EPB41L3 EPB41L4A EPCAM EPHA2 EPHB2 EPHB3 EPHB4 EPHX1 EPM2AIP1 EPPK1 ERAP1 ERC2 ERCC1 ERCC2 ERCC4 ERCC6 ERG28 ERGIC1 ERGIC2 ERGIC3 ERH ERLIN1 ERO1A ESCO2 ESF1 ESYT1 ESYT2 ETF1 ETHE1 ETS1 ETV5 ETV6 EVA1A EXOC2 EXOC4 EXOC6 EXOC8 EXOSC10 EXOSC7 EXOSC9 EXT1 EXT2 EZHIP FABP5 FADS1 FADS2 FADS3 FAF1 FAF2 FAM111A FAM120A FAM168A FAM20B FAM234A FAM241A FAM241B FAM3C FAM76B FANCA FANCD2 FANCI FANCL FAP FAR1 FAR2 FARS2 FAS FASN FASTKD2 FASTKD3 FASTKD4 FASTKD5 FBL FBN2 FBRS FBXL18 FBXO11 FBXO3 FCGR2A FDFT1 FDPS FEN1 FGFRL1 FHOD1 FKBP4 FKBP9 FLG FLG2 FLII FLNA FLNC FLOT1 FLOT2 FLYWCH1 FMO5 FNDC3A FNDC3B FOXA2 FOXF2 FOXG1 FOXJ3 FOXM1 FOXP2 FPGS FRMD6 FSCN1 FTSJ3 FUT8 FZD6 G2E3 G6PD GABPA GADD45A GALNT2 GALNT7 GANAB GAPDH GAPVD1 GATA3 GBE1 GBF1 GCN1 GDE1 GDPD1 GEMIN4 GEMIN5 GEN1 GET4 GFPT1 GGCX GHDC GHITM GLE1 GLG1 GLI4 GLIPR1 GLMN GLS GLT8D2 GLYR1 GMPS GNA11 GNA13 GNAI2 GNAI3 GNAS GNB1 GNL2 GNL3 GNL3L GNPAT GOLGA5 GOLGA7 GOLGB1 GOLIM4 GOLT1B GORAB GOSR2 GPAA1 GPALPP1 GPAM GPAT2 GPAT4 GPATCH1 GPATCH2L GPATCH4 GPATCH8 GPC1 GPC6 GPI GPN3 GPR180 GPX8 GRAMD1A GREB1 GRN GSE1 GSTA1 GTF2A1 GTF2F1 GTF2H4 GTF2I GTF2IRD1 GTF3C1 GTF3C3 GTF3C4 GTF3C5 GTPBP4 GUCD1 GZF1 H1-0 H1-1 H1-10 H1-2 H3-7 H4C1 H6PD HACD2 HACD3 HACL2 HADHA HAGH HAT1 HBB HBP1 HCFC1 HDAC6 HDGFL2 HEATR1 HEATR6 HECTD3 HELLS HELZ HERC4 HERPUD1 HHIPL2 HIF1A HINT1 HINT2 HIP1R HJURP HK1 HLA-A HLA-B HLA-C HLTF HM13 HMBOX1 HMCES HMG20B HMGB1 HMGB2 HMGCR HMGXB3 HMGXB4 HMMR HMOX1 HMOX2 HNRNPA0 HNRNPA1 HNRNPA2B1 HNRNPA3 HNRNPD HNRNPF HNRNPH1 HNRNPK HNRNPL HNRNPM HNRNPR HNRNPU HOXA1 HOXA9 HP1BP3 HPF1 HRCT1 HRNR HS2ST1 HSD17B11 HSD17B12 HSD17B4 HSD17B7 HSDL1 HSP90AA1 HSP90AB1 HSP90B1 HSPA4 HSPA5 HSPA6 HSPA8 HSPA9 HSPB1 HSPD1 HSPE1 HUWE1 IARS1 IARS2 IDH3G IER2 IER3IP1 IER5L IFI16 IFT81 IGF1R IGF2BP2 IGF2BP3 IGFBP5 IGSF3 IGSF8 IK IL17RA ILF2 ILF3 ILK IMP3 IMP4 INPP5K INTS1 INTS11 INTS13 INTS14 INTS15 INTS2 INTS3 INTS5 INTS8 IPO4 IPO5 IPO7 IPO8 IPO9 IQGAP3 IQSEC1 IQSEC2 ITCH ITFG1 ITGA2 ITGA3 ITGA5 ITGA6 ITGAV ITGB1 ITGB5 ITGB6 ITM2B ITM2C ITPRIP JAGN1 JAM3 JMJD1C JUP KALRN KATNAL2 KCTD1 KCTD15 KDELR1 KDM1A KDM4A KDM5B KDSR KHNYN KIAA0930 KIAA1549L KIF14 KIF18A KIF22 KIF23 KIF2C KIN KIRREL1 KLF6 KLHL24 KMT2E KMT5A KNOP1 KPNA2 KPNA3 KPNA4 KPNB1 KRI1 KRT1 KRT10 KRT14 KRT15 KRT16 KRT17 KRT18 KRT19 KRT2 KRT3 KRT4 KRT5 KRT77 KRT78 KRT80 KRT9 KRTCAP2 KTN1 L1CAM LAMB2 LAMB3 LAMC1 LAMP1 LAMP2 LAMTOR1 LANCL1 LARS1 LAS1L LASP1 LBR LCLAT1 LDB1 LDHA LDHB LDLR LEMD2 LEMD3 LETM1 LETMD1 LGALS1 LGALS3BP LIMS1 LLPH LMAN1 LMAN2 LMAN2L LMF2 LMNA LNPEP LONP2 LOXL4 LPCAT1 LPCAT3 LPCAT4 LPGAT1 LRCH1 LRP1 LRPAP1 LRPPRC LRRC42 LRRC4B LRRC59 LRRC7 LRRC8C LRWD1 LSG1 LSR LSS LTAP1 LTBP4 LYSMD3 LYZ M6PR MACROH2A1 MACROH2A2 MAD2L1 MAEA MAF MAFA MAGEA1 MAGEA11 MAGEA12 MAGEA4 MAGEA6 MAGEB2 MAGEC1 MAGED1 MAGED2 MAGED4 MAGEF1 MAGT1 MAK16 MAN1A1 MAN1A2 MAN2A1 MAPK1 MARCHF5 MARCHF7 MARS2 MASTL MATR3 MAX MAZ MBD1 MBOAT7 MCAM MCAT MCM10 MCM2 MCM3 MCM5 MCM7 MCU MCUB MDFIC ME1 MEAK7 MECP2 MED16 MED23 MED24 MED6 MEN1 MEPCE METAP1 METAP1D METTL17 MFAP1 MFGE8 MFN1 MFN2 MGAT1 MGAT2 MGST1 MGST2 MGST3 MIA3 MICAL2 MINDY3 MIS12 MIS18BP1 MKI67 MLEC MLF2 MMP14 MMS19 MNT MOGS MORC1 MORC2 MORC3 MORC4 MORF4L1 MORF4L2 MOV10 MPDU1 MPHOSPH10 MPHOSPH8 MPP2 MPRIP MPZL1 MRC2 MRPL27 MRPS14 MRPS27 MRPS35 MRPS5 MRTO4 MSANTD3 MSANTD4 MSH2 MSH6 MSMO1 MT-ATP6 MT-CO2 MTCH1 MTCH2 MTDH MTOR MTPAP MTREX MTX1 MXRA8 MYADM MYBBP1A MYC MYH10 MYH3 MYH9 MYL6 MYLK MYO18B MYO1B MYO1C MYO1D N4BP1 N4BP2L2 NAA25 NAA35 NAA40 NAP1L1 NAP1L4 NASP NAT10 NAT14 NBR1 NCAM1 NCAN NCAPD2 NCAPD3 NCAPG NCAPG2 NCAPH NCAPH2 NCBP1 NCEH1 NCKAP1 NCKIPSD NCLN NCOA4 NCOR2 NCSTN NDC1 NDC80 NDN NDUFA9 NDUFB10 NDUFB11 NDUFB2 NDUFB3 NDUFB5 NDUFB8 NDUFC2 NDUFS2 NDUFS6 NEIL3 NELFB NET1 NF1 NFATC2IP NFE2L1 NFIX NFKB2 NFX1 NFXL1 NHP2 NIFK NIP7 NIPBL NKAPD1 NKD1 NKD2 NKTR NLK NLRP5 NLRX1 NME7 NNT NOAZFP NOC2L NOC3L NOC4L NOL10 NOL11 NOL6 NOL9 NOLC1 NOM1 NONO NOP10 NOP14 NOP16 NOP2 NOP56 NOP58 NOP9 NOSIP NOTCH2 NOTCH3 NPEPPS NPLOC4 NPM1 NPM3 NR2C2 NR4A3 NRAS NSA2 NSD2 NSDHL NSFL1C NSMCE1 NSMCE2 NSMCE3 NSMCE4A NSUN2 NSUN5 NT5DC2 NTAQ1 NUCB1 NUCLEOLIN NUDT1 NUFIP2 NUP107 NUP133 NUP155 NUP160 NUP188 NUP205 NUP210 NUP37 NUP43 NUP58 NUP85 NUP93 NUP98 NUS1 NXF1 NYNRIN OBI1 OCIAD2 OCLN ODF2 ODR4 OGDH OGT OLIG2 ONECUT1 ONECUT2 OPTN OR8H1 ORC2 ORC3 ORC4 ORC5 ORMDL1 ORMDL2 ORMDL3 OSBPL10 OSBPL5 OSBPL7 OSBPL8 OTUB1 OTUD5 OTULINL OXA1L P4HA2 P4HB P4HTM PA2G4 PAF1 PAFAH1B1 PAFAH1B3 PAFAH2 PAK1IP1 PAM PARL PARM1 PARP1 PARP9 PARVA PBXIP1 PCBP1 PCBP2 PCID2 PCMT1 PCNA PCYOX1 PCYOX1L PDCD11 PDCD4 PDCD7 PDGFC PDGFRB PDHA2 PDHB PDIA3 PDIA6 PDLIM7 PDS5A PDS5B PEDS1 PELP1 PES1 PEX12 PEX13 PEX16 PEX26 PEX3 PGD PGRMC1 PGRMC2 PHB1 PHB2 PHF21A PHF3 PHF6 PHF8 PHGDH PHKA1 PHLDA1 PHLDB2 PHLDB3 PI4K2A PI4KA PIAS1 PIAS2 PIAS3 PIAS4 PIGK PIGS PIGX PIK3C2A PIN1 PIN4 PIP PIP4P1 PISD PITPNA PITPNB PKM PKMYT1 PKP2 PLD1 PLD3 PLEC PLEKHG4 PLGRKT PLK1 PLK2 PLOD1 PLOD3 PLP2 PLRG1 PLXNB2 PMEPA1 PML PNN PNPO PODXL POGZ POLD1 POLE POLH POLI POLK POLR1B POLR1E POLR2A POLR2B POLR2C POLR3D POP4 POR POU3F3 POU3F4 PPFIA2 PPHLN1 PPIA PPIB PPIH PPIL2 PPIL4 PPM1G PPP1CA PPP1CB PPP1CC PPP1R10 PPP1R18 PPP2R1A PPP2R5C PPP2R5D PPP2R5E PPP4R1 PPP4R3A PPP4R3B PPP6R3 PRAF2 PRAME PRDM6 PREB PREPL PREX2 PRICKLE2 PRICKLE3 PRKAA1 PRKACB PRKACG PRKAG2 PRKCI PRKDC PRMT2IP PROCR PRORP PRP4K PRPF38A PRPF38B PRPF40A PRPF8 PRRT1 PRSS3 PRTG PRXL2B PSEN1 PSIP1 PSMA2 PSMA4 PSMA5 PSMB1 PSMB2 PSMB3 PSMB4 PSMB5 PSMC1 PSMC2 PSMC3 PSMC5 PSMC6 PSMD1 PSMD12 PSMD13 PSMD14 PSMD2 PSMD3 PSMD4 PSMD6 PSMD8 PSME4 PSPC1 PTBP1 PTCD3 PTDSS1 PTGFRN PTGIS PTK7 PTMA PTMS PTOV1 PTPA PTPN1 PTPN23 PTPRF PTPRK PTRH2 PTRHD1 PTTG1IP PUM3 PVR PWP2 PWWP3B PXMP2 PYCR2 QPCTL QPRT QSOX2 QTRT2 RAB10 RAB11FIP5 RAB13 RAB14 RAB18 RAB1A RAB21 RAB27A RAB2A RAB31 RAB34 RAB35 RAB39A RAB39B RAB3B RAB3D RAB40B RAB5A RAB5B RAB5C RAB6A RAB7A RAB8A RAB8B RABAC1 RABGAP1 RABGEF1 RABGGTB RAC1 RACGAP1 RACK1 RAD18 RAD21 RAD23B RAD51C RAD54L2 RAE1 RAN RANBP1 RANBP2 RANGAP1 RAP2B RARS1 RASSF10 RB1 RBAK RBBP4 RBBP6 RBBP7 RBL1 RBM15 RBM15B RBM19 RBM22 RBM27 RBM28 RBM33 RBM34 RBM39 RBM43 RBM7 RBM8A RBX1 RCC2 RCE1 RDH10 RDH11 RECQL RECQL4 REEP3 REEP4 REEP5 REEP6 RELL1 REPIN1 RER1 RERE REST RETREG2 RETREG3 RETSAT REV1 RFC1 RFC2 RFC4 RFC5 RFX1 RHOBTB2 RHOBTB3 RHOG RICTOR RIF1 RIMKLB RINT1 RIOX2 RLF RMND1 RMP64 RNF111 RNF114 RNF115 RNF149 RNF168 RNF169 RNF185 RNF2 RNF213 RNF216 RNF220 RNF4 RNF5 RNGTT RNMT RNPS1 RP9 RPA3 RPAP1 RPF2 RPL10 RPL10A RPL11 RPL12 RPL13 RPL14 RPL15 RPL18 RPL18A RPL19 RPL21 RPL22 RPL23 RPL23A RPL24 RPL27 RPL27A RPL28 RPL29 RPL3 RPL30 RPL31 RPL35 RPL35A RPL36 RPL38 RPL4 RPL5 RPL6 RPL7 RPL7A RPL7L1 RPL8 RPL9 RPLP2 RPN1 RPN2 RPP30 RPS11 RPS13 RPS14 RPS15A RPS16 RPS17 RPS18 RPS19 RPS2 RPS20 RPS23 RPS24 RPS29 RPS3 RPS4X RPS6 RPS7 RPS8 RPS9 RPSA RPTOR RRAS RRAS2 RRBP1 RRM2 RRM2B RRP1 RRP12 RRP15 RRP1B RRP8 RRP9 RRS1 RSBN1 RSL1D1 RSL24D1 RSPRY1 RTF1 RTN3 RTN4 RUSF1 RYBP S100A9 SACM1L SAE1 SAFB SAFB2 SAMHD1 SAP30BP SART1 SASH1 SCAF11 SCAMP1 SCAMP2 SCAMP3 SCAMP4 SCARB1 SCARB2 SCCPDH SCD SCD5 SCFD2 SCUBE2 SDAD1 SDF2 SDF2L1 SEC11A SEC13 SEC22A SEC22B SEC61B SEC61G SEC62 SEC63 SEL1L SELENOI SELENOP SELENOS SELENOT SENP1 SENP2 SENP5 SENP6 SEPTIN10 SERPINH1 SETD2 SETDB1 SETX SF1 SF3A2 SF3B1 SF3B3 SF3B4 SF3B6 SFPQ SFT2D2 SFT2D3 SFXN1 SFXN3 SFXN4 SGPL1 SHANK1 SHCBP1 SHPRH SIGMAR1 SIN3A SIRPA SKIL SKP1 SLC12A2 SLC16A1 SLC17A5 SLC1A4 SLC1A5 SLC25A1 SLC25A11 SLC25A16 SLC25A17 SLC25A3 SLC25A4 SLC25A5 SLC25A6 SLC27A1 SLC27A4 SLC29A1 SLC2A1 SLC30A1 SLC30A5 SLC30A7 SLC30A9 SLC31A1 SLC33A1 SLC35B2 SLC35E1 SLC35F6 SLC37A4 SLC38A2 SLC39A10 SLC39A11 SLC39A14 SLC39A6 SLC39A7 SLC3A2 SLC44A1 SLC4A7 SLC75A1 SLC7A1 SLC7A5 SLC9A8 SLCO4C1 SLF1 SLF2 SLFN14 SLFN5 SLMAP SLU7 SLX4 SLX4IP SMAD4 SMAGP SMARCAD1 SMARCB1 SMARCC1 SMARCC2 SMC1A SMC4 SMC5 SMC6 SMCHD1 SMO SMPD4 SMPDL3B SMU1 SNAI3 SNAP23 SNAPC1 SNIP1 SNRNP200 SNRPD3 SNW1 SOAT1 SOD1 SOD2 SOWAHC SOX4 SP100 SP140L SPART SPATA32 SPCS1 SPCS2 SPCS3 SPINDOC SPRTN SPTAN1 SPTB SPTBN1 SPTLC1 SPTLC2 SPTY2D1 SQLE SQSTM1 SRBD1 SREBF1 SREBF2 SREK1IP1 SRP14 SRP9 SRPRA SRPRB SRRM2 SRRT SRSF1 SRSF2 SRSF3 SRSF5 SRSF6 SRSF7 SRSF9 SSB SSR1 SSR3 SSR4 SSRP1 STAG2 STAT1 STAT2 STAT3 STEAP3 STEEP1 STIM1 STK17B STOM STRIP1 STRIP2 STT3A STT3B STUB1 STX10 STX12 STX18 STX2 STX3 STX4 STX5 STX6 STX7 STX8 STXBP3 SUB1 SUGP1 SULF1 SUMO1 SUMO2 SUMO3 SUN1 SUN2 SUPT16H SUPV3L1 SURF4 SV2A SYMPK SYNGAP1 SYNGR2 SYNGR3 SYT11 TAF1B TAF2 TAF6L TAGLN2 TALDO1 TAP1 TAP2 TAPBP TARS1 TBC1D1 TBC1D10A TBC1D10B TBC1D15 TBC1D20 TBC1D23 TBC1D24 TBC1D2B TBC1D5 TBCD TBL2 TBL3 TCAF1 TCEA1 TCEAL8 TCF20 TCOF1 TCP1 TDG TDP1 TDP2 TECR TEKT3 TELO2 TENM2 TENM3 TENT4B TEP1 TEX10 TEX264 TEX28 TFIP11 TFRC TGFB2 TGFBR2 THAP11 THAP12 THEM6 THEMIS THOC2 THRAP3 THY1 TIGD1 TIMM21 TIMP1 TKT TLCD3A TLE3 TM9SF3 TM9SF4 TMBIM1 TMBIM6 TMCO1 TMED1 TMED10 TMED2 TMED5 TMED9 TMEM100 TMEM106B TMEM109 TMEM123 TMEM132A TMEM165 TMEM167A TMEM186 TMEM201 TMEM205 TMEM209 TMEM214 TMEM230 TMEM237 TMEM258 TMEM33 TMEM38B TMEM41B TMEM43 TMEM65 TMEM9 TMEM97 TMLHE TMPO TMT1A TMT1B TMTC3 TMUB1 TMUB2 TMX1 TMX2 TMX3 TMX4 TNFRSF10B TNFRSF1A TNKS TNPO1 TNPO3 TNRC18 TOLLIP TOM1 TOM1L2 TOMM22 TONSL TOP1 TOP2A TOP2B TOPORS TOR1AIP2 TP53 TP53I11 TPBG TPI1 TPX2 TRA2A TRA2B TRAF4 TRAFD1 TRAIP TRAPPC4 TRIM21 TRIM25 TRIM26 TRIM27 TRIM28 TRIM32 TRIM33 TRIM38 TRIM41 TRIM5 TRIM59 TRIML2 TRIO TRIP12 TRMT112 TRMT1L TRRAP TSC22D1 TSEN34 TSLIG3A TSN TSPAN4 TSPAN9 TSPO TSPYL2 TSR1 TTC27 TTYH3 TUBGCP3 TUFM TUSC3 TUT7 TWSG1 TXLNG TXNDC12 TXNDC15 TXNDC5 TXNRD1 TYMS U2AF1 U2SURP UBA1 UBA2 UBA6 UBAC2 UBAP2 UBASH3B UBE2A UBE2B UBE2C UBE2D3 UBE2G1 UBE2I UBE2K UBE2L3 UBE2O UBE2R2 UBE2S UBE2T UBE2Z UBE3C UBE4A UBE4B UBN2 UBOX5 UBR2 UBTF UBXN1 UBXN6 UBXN7 UFD1 UGGT1 UGT8 UHRF1 UHRF2 UIMC1 UNC13D UNC50 UQCC1 UQCR10 UQCRQ URB1 URB2 USE1 USO1 USP11 USP13 USP15 USP22 USP3 USP30 USP33 USP34 USP36 USP39 USP42 USP48 USP5 USP6NL USP7 USP9X UTP11 UTP18 UTP20 UTP25 UTP3 UTP4 UTP6 UTRN VAC14 VAMP3 VAMP5 VAMP7 VANGL1 VAPA VAPB VARS1 VARS2 VAT1 VCP VDAC1 VDAC2 VDAC3 VEZF1 VGLL2 VGLL3 VIM VIRMA VKORC1L1 VMA12 VMA21 VMP1 VPS35 VPS35L VPS45 VPS52 VRK2 VTI1A VTI1B WAC WASHC4 WASHC5 WBP2 WDR1 WDR12 WDR18 WDR24 WDR3 WDR33 WDR36 WDR43 WDR46 WDR5 WDR6 WDR70 WDR74 WDR75 WDR83OS WFS1 WLS WRNIP1 XAB2 XAGE1A XBP1 XIRP2 XPC XPO1 XPO5 XPO7 XRCC1 XRCC5 XRCC6 XRN2 YARS1 YARS2 YBX1 YEATS2 YIF1A YIF1B YIPF3 YIPF4 YIPF5 YKT6 YME1L1 YTHDC1 YWHAE YWHAZ YY1 YY2 ZBTB1 ZBTB11 ZBTB12 ZBTB20 ZBTB21 ZBTB33 ZBTB35 ZBTB38 ZBTB39 ZBTB40 ZBTB41 ZBTB6 ZBTB8A ZBTB9 ZC3H11A ZC3H18 ZC3H3 ZCCHC10 ZCCHC14 ZCCHC7 ZFAND2B ZFAT ZFP2 ZFP30 ZFP37 ZFP62 ZFP69B ZFP82 ZFP90 ZFPL1 ZG16B ZIC3 ZKSCAN1 ZKSCAN8 ZMPSTE24 ZMYM1 ZMYM2 ZMYM3 ZMYM4 ZMYND11 ZNF107 ZNF117 ZNF12 ZNF121 ZNF136 ZNF140 ZNF142 ZNF143 ZNF146 ZNF157 ZNF16 ZNF160 ZNF180 ZNF184 ZNF189 ZNF195 ZNF197 ZNF200 ZNF205 ZNF214 ZNF22 ZNF221 ZNF222 ZNF224 ZNF225 ZNF227 ZNF235 ZNF239 ZNF24 ZNF250 ZNF251 ZNF256 ZNF260 ZNF263 ZNF264 ZNF267 ZNF268 ZNF275 ZNF280B ZNF280C ZNF280D ZNF281 ZNF283 ZNF304 ZNF316 ZNF317 ZNF319 ZNF32 ZNF320 ZNF322 ZNF329 ZNF33A ZNF347 ZNF35 ZNF354C ZNF384 ZNF404 ZNF407 ZNF408 ZNF415 ZNF420 ZNF426 ZNF440 ZNF441 ZNF444 ZNF445 ZNF451 ZNF460 ZNF462 ZNF467 ZNF473 ZNF48 ZNF480 ZNF484 ZNF485 ZNF496 ZNF512 ZNF517 ZNF518A ZNF525 ZNF526 ZNF529 ZNF532 ZNF543 ZNF544 ZNF548 ZNF551 ZNF552 ZNF558 ZNF561 ZNF564 ZNF566 ZNF572 ZNF574 ZNF581 ZNF587B ZNF598 ZNF605 ZNF608 ZNF609 ZNF616 ZNF622 ZNF623 ZNF627 ZNF629 ZNF639 ZNF641 ZNF644 ZNF646 ZNF652 ZNF655 ZNF664 ZNF665 ZNF668 ZNF669 ZNF672 ZNF680 ZNF687 ZNF691 ZNF696 ZNF697 ZNF7 ZNF70 ZNF707 ZNF711 ZNF735 ZNF761 ZNF765 ZNF766 ZNF768 ZNF77 ZNF771 ZNF772 ZNF775 ZNF778 ZNF780A ZNF780B ZNF79 ZNF791 ZNF80 ZNF800 ZNF805 ZNF81 ZNF813 ZNF827 ZNF84 ZNF841 ZNF845 ZNF850 ZNF860 ZNF865 ZNF883 ZNF888 ZNF92 ZNHIT6 ZRANB3 ZSCAN12 ZSCAN2 ZSCAN31 ZSWIM8 ZW10 ZWINT
